Paper: PMC10526405
Source: Rummagene, which extracts columns of genes from supplementary tables. Genes are given as human symbols even where the study used another organism, and not in the table's order.

Column: biomimetics-08-00441.nxml--Unnamed_0
Caption: SSA, HHO, RDWOA, and others. More intuitive ranking can be obtained from Figure 8. **Table 15**  Wilcoxon signed-rank results on CEC2020F1F2F3F4F5F6F7F8F9F10
Genes (8): F3 F9 F5 F7 ATP5PF F10 F8 F2
